Gene lists read by software from the paper's tables and supplementary files (Rummagene). Names were converted to human gene symbols, whatever the organism studied; row order is not kept.

Genes (49): TRIM6, SPOPL, SOX17, GKAP1, ACVRL1, EBNA1BP2, CDH13, DRD2, EPHA10, TIPIN, CXCL9, PRKX, SYT5, ACOD1, JAK1, HOXD13, RYR3, MTHFS, HLA-DRB3, PDCD10, NDC1, FSHB, AKAP6, SNIP1, CALM3, IKBKB, PIM2, SLCO6A1, MSTN, PMEPA1, OR10G8, SYNJ2BP, HMGA2, MAPK11, NLRP12, SLC8A3, PML, HMGCR, JAK2, TAL1, MTMR7, SNX30, FRK, CHUK, VCP, MECP2, TSFM, POLQ, NPTX1
Column: pone.0200003.s006.txt--Unnamed_1427

Genes (47): CALCB, WNT4, NPR1, FGF13, PTPN12, PLCB3, FGF16, RPS3, BRSK1, ITIH5, STRBP, AFAP1L2, MOXD1, PTMS, CDCA2, IL23R, RRAGD, WHAMM, OR10G6, LSM5, GNAI2, MESP1, GORASP2, STK39, LUM, TIMM13, ASCL1, OR5B21, FGF2, AK7, ZFHX3, GAL, QSOX1, ATP1B2, NELFA, ABCG5, INSR, PPP1R2C, ZC3H12A, SBNO2, ACTN2, DDIT3, S100B, SGK2, CEACAM1, UCN, ESRRA
Column: pone.0200003.s006.txt--Unnamed_1428

Genes (48): NARS2, UFL1, PDE2A, ZP4, SYT10, ETHE1, MAP3K7CL, CALCR, GJA1, MAST3, SPRED1, S100A4, VASN, OR4F17, NRG1, SPRY2, CLP1, GPLD1, SGK1, FAP, HMGB2, ENY2, F2, KIT, TP63, HCLS1, BCL3, PER2, AGTR2, EAPP, MID1, HEY2, ABLIM3, PHB2, ARAF, LONP2, RPL18A, SIX2, USP21, CYP2C19, ADAP1, CSNK2B, GUCY2F, PLCB1, H3C2, VIP, MAGEA3, AHR
Column: pone.0200003.s006.txt--Unnamed_1429

Genes (46): ARPC3, GTF2A2, IBTK, ARL2BP, NPRL3, FLT3LG, PPID, TRPC3, PPP1R1C, ULK4, TAF12, ADIPOQ, FAM20B, BMP8A, FMR1, FZD10, AKAP6, GABARAPL2, NDUFA13, MTUS1, PTPRG, SIRT2, PIP4K2C, DTNBP1, MBD3, ARAP1, MRPS10, FZD7, SYNE2, CEBPE, TNKS, CUL1, DNAH14, HACD3, KLRF2, HTR2B, CHST5, DIAPH1, TAS2R50, CUL3, AKAP3, NAP1L4, AXIN1, BMP10, CDK5, ITGA3
Column: pone.0200003.s006.txt--Unnamed_1430

Genes (47): PKMYT1, FPR2, CNIH4, EDA2R, SELENON, NRG1, TRMT61B, CHRNA7, PDK4, MIOX, RAB3A, SAV1, PPM1F, MICALL2, COLEC11, TTLL13, CDC42EP5, B4GALNT1, RGS11, ABRAXAS1, CELF4, HOXB9, UBAP2L, HEXIM2, CAMK2G, ING1, NAPEPLD, NR1I3, NEURL4, SEMA4C, AARS1, FOXE1, NLRP2B, CNGA1, SLC40A1, GLI2, PCID2, PPP1R12B, HOXA13, UGT8, CLN8, OMA1, IFNA17, RPS10, ERBB3, ADAM10, DDX6
Column: pone.0200003.s006.txt--Unnamed_1431

Genes (48): GDF7, IFNA7, ZFPM1, ATP6V0A4, SMARCAL1, SCAI, YES1, PHF21A, TRAF6, ZP3, CALCA, GOT1, MAP3K3, ZBED3, FSHR, CXCR4, NR2E1, CKAP5, SLC25A13, IRF4, ZPR1, EDAR, PTPN12, IRS1, CDK8, GUCY2F, OR8J2, GGA2, GPR107, SORL1, LUM, AVPR1A, SPOP, SNTA1, TNFSF10, TAP1, RELA, CDKN2B, RABL2A, BMPR2, AHNAK, SIRT2, MERTK, AKAP5, FRK, TSPEAR, LGALS9, NUDT16
Column: pone.0200003.s006.txt--Unnamed_1432

Genes (47): CCL11, GDF9, ZYX, AXIN1, INS, ELK3, ARF1, SORT1, PFKFB2, ZFYVE16, MYC, SBNO2, UBB, SLC7A3, NEU1, PF4, MDH1, KPNA2, SERINC5, MACF1, TGFB1I1, PRG3, PKN1, SCX, ICAM2, DPF3, PLXNA1, GPHRB, MYLK, RPL30, PSRC1, PCGF5, BDNF, EPCAM, RAPGEF3, CDC14B, FXYD2, ZEB2, GABRD, COL21A1, BMP10, RILP, DDX46, RDM1, ADCY8, MRPL18, LTA
Column: pone.0200003.s006.txt--Unnamed_1433

Genes (47): TEKT3, SLC29A1, MSH6, GRHL1, NUDT18, VIM, TBX21, RTEL1, SHOC2, FGF13, RGMB, KPNA4, DRD4, OR8D2, PTPRM, BCL3, APH1A, PPARA, CDH2, NLRP3, OR3A3, XRCC5, HPGD, MTIF2, PIBF1, P2RY2, CTH, IL5, MKKS, RAB13, TRPA1, ANOS1, GCG, OLFM4, XCL2, TRPV4, DYRK2, MID1, SIX6, NCOR1, SLC9A1, MPV17L, ERBIN, TNRC6A, IL37, PPP1R42, H4C4
Column: pone.0200003.s006.txt--Unnamed_1434

Genes (45): TNFRSF18, TJAP1, KDM1A, PLXNA2, DHX15, CASP9, ABCA5, NRXN3, IL1R2, DAB2IP, KDELR1, TRAPPC6A, ZDHHC12, H4C1, AXIN2, DGKQ, IFI6, MACROH2A1, ASIC3, BMP7, GPR19, HPX, AFAP1L2, NEIL1, PRAMEF8, MUC1, ADCY10, BMAL1, AKIRIN2, MRPS2, FLT3LG, NFATC1, PIK3R2, SMURF1, HERC5, SERPINF2, RBM15, KLHL24, TXN, PHOSPHO1, CRYM, TGFBR1, CEP95, NLGN3, CTPS1
Column: pone.0200003.s006.txt--Unnamed_1435

Genes (48): SFRP1, UBA52, OR5H1, SCARB1, TLE5, TNFRSF1A, NDNF, EFR3B, USP47, WNT4, NCOA4, NPM3, GPS1, YES1, FBXL2, FEZF1, FRK, MTOR, WDR19, ARHGAP4, ECT2L, NDUFS6, EFNA4, FGF17, ABCB9, KEL, AKAP8, GAB2, SLC25A48, INPP5E, NLRP6, BRCC3, TTLL7, TMED3, FAM13B, DNAJA1, ATRN, TACR3, CLN6, ITPR3, RNF4, ACKR3, B4GALT1, PDHX, CAT, VDAC1, ALLC, BIRC7
Column: pone.0200003.s006.txt--Unnamed_1436

Genes (46): TGFB1, SLC25A10, RNF41, RIOX1, MYH10, PRC1, HLTF, CSF2RB, ELOB, TRIM8, TNFSF18, CLCNKB, PINK1, BAG3, EIF2S3, SPI1, ATF7IP, TAF10, RPL8, ALDH1A2, TTPA, BAMBI, ZBED3, ARF1, VAV3, NME2, CADM1, PRAMEF11, FZD8, CHP2, VAV1, GNAS, CARNMT1, FGF3, HDAC4, DICER1, TNKS, WNT5A, CCDC50, MRM3, MPIG6B, TSPAN19, OR2T4, ARHGAP11B, CYP1B1, DDX60
Column: pone.0200003.s006.txt--Unnamed_1437

Genes (47): MAPK10, ATF6, ICAM1, SLC45A3, ITGB7, VIP, H2AC6, RPS13, GLMP, HPX, OR4X2, GADD45B, CARD11, KLHL20, USP17L1, TMEM109, LDHAL6B, ZBTB7C, IL16, CCDC6, MMP9, SDC2, APRT, MKNK1, FYN, P2RX4, PEG3, PTPRC, RCAN2, CASQ1, FOXD3, CENPA, CNIH3, IFNA5, ILK, HLA-DQB1, NOVA1, DUSP22, TRPV5, SPHK1, PPP3CB, NKX2-5, RDH11, TNIK, NUP210L, NPPB, MRPS11
Column: pone.0200003.s006.txt--Unnamed_1438

Genes (46): GDF3, HSP90AB1, MYCN, COLGALT1, EYA3, SH3D19, CTSL, IL10, CALM1, OR5AK2, POMGNT1, CLEC7A, FCER1A, SLC25A5, TBL2, ADPRH, P2RY13, ZNF649, ISX, ABCC12, IFT27, ZSWIM2, PPARG, PLN, SNCB, GMIP, PNPO, OR6C6, BCHE, ABCD3, HOXB4, STX19, CDKN1A, TRUB2, CHL1, SRD5A3, CXCL1, EDNRA, HSPA1B, DDX5, CD40, DDX39B, MAP3K3, SLC6A3, NPM1, CHST7
Column: pone.0200003.s006.txt--Unnamed_1439

Genes (47): MYL11, CDKN2A, SCNN1A, CREM, MAP3K9, ITGA5, CHMP4B, ID3, GRIK5, ATG13, CCNB1, IMPDH1, CA6, SPDYE4, ADARB2, CHRM3, KIF1A, FGF1, KMT5A, CDH2, DNAJA3, RSPO2, ADM, PDPK1, MAT2B, GLI3, OR51I1, GPRASP1, WNT5B, RAD51B, B4GALT2, LYNX1, DUSP9, TRIOBP, BUB1B, MSH2, GAS6, AKR7A2, ARRB2, PSMB8, GPR37L1, CDK7, RASGEF1A, EFNB3, ERMARD, ZNF354B, CAV1
Column: pone.0200003.s006.txt--Unnamed_1440

Genes (47): NBL1, SPACA3, PDGFRA, DCLK1, GDF5, PIK3R4, AGT, IRS2, STX4, ZC3H18, FEN1, TMEM126A, ADAM11, EZH2, TNFSF4, IGSF9B, ADORA2A, XRCC6, GAL3ST3, PSMD11, BCAR1, EIF5AL1, RAP1GAP, ZFP91, SKOR2, LGR5, CDC42BPG, PPP2R5C, LMO3, RAB14, HYAL2, GLI1, ARHGEF4, RPS6KL1, GLRX2, PTH, ATP2B2, C5, SCMH1, CXCL16, BMF, HTR2A, C9, CAV3, CD4, STX2, JUN
Column: pone.0200003.s006.txt--Unnamed_1441

Genes (47): TEAD3, DCN, CAMK2D, CAPN3, CCAR2, RAN, CHIA, RAB7A, YY2, TENM1, ARHGEF2, EGFR, TNFRSF18, CNTF, ACTR3B, MGARP, CRTAP, STAT3, PITPNM3, EIF2AK4, UBE2M, LAT, MAP2K1, SKP1, TMEM150C, CERT1, OXTR, ANGPT1, IL2RA, COX6A1, PYCARD, OR6B1, MAP3K10, MOCS1, PAIP1, SEMG1, NLK, PPIP5K1, KIF18B, EDN1, TRAPPC9, THRA, PDCL3, SENP1, SNRPB2, KDM5A, OR10C1
Column: pone.0200003.s006.txt--Unnamed_1442

Genes (45): PSME1, MARVELD3, MAP3K1, CDC26, GCK, TLR7, DCSTAMP, OR2J2, UPB1, SDCBP2, SMURF1, PRAM1, RPA2, DALRD3, CXXC5, RELT, TFG, ALCAM, MRC1, CSNK1E, TBL1XR1, IL11RA, INPP4B, OR4C46, GTPBP10, CD300LG, PDGFA, RIMS1, MAPRE1, IFNA6, NDEL1, NAA25, CRHR1, EIF2B3, CTSC, KISS1, TRIM15, FGR, PSME3, PCGF2, NCOA2, ADAMTS9, ELL3, FZD7, PDE4C
Column: pone.0200003.s006.txt--Unnamed_1443

Genes (47): KCNS1, MCL1, CAV1, SLC6A4, PARM1, PRR5L, CHRNA6, PPARD, RPS6KB1, RBMXL3, SFN, ITGB1, GABRG2, PRAMEF8, GHRHR, CSF3, SFTPB, DRD2, UBA1, UBR5, NR1D2, PLCB1, GDF11, GCDH, CBLC, PIK3R4, KRT35, SOX18, NREP, MIDN, PDGFRB, HMOX1, DDN, DICER1, ENSA, EZR, CLOCK, DBNL, SLC1A3, ZNF622, CYP2C8, CCR9, HMBOX1, LAMTOR3, COG1, CIDEC, MARVELD3
Column: pone.0200003.s006.txt--Unnamed_1444

Genes (44): OR2A7, RBM26, CYLD, TSSK2, MAX, SULT1B1, OR7D2, STAT5A, GRID2, TBC1D7, AURKA, TRAF3IP2, IGF1, OMD, CRHR2, HES1, ORAI1, NFATC4, BIRC2, MAP2K1, MVB12A, PSEN1, JUP, CSPG5, GUCY1A1, CCL23, DDX55, SATB1, SLC25A4, TYK2, TRNT1, DACT2, MACF1, DLX4, WDFY2, BMP8B, CHD5, MSH6, SOD1, SEC31B, PPFIA1, BBC3, SLC39A5, GOLGA4
Column: pone.0200003.s006.txt--Unnamed_1445

Genes (47): MAP3K14, PGP, OR12D2, NOS2, ERCC3, MAP2K3, INSIG2, MCFD2, ACVRL1, HDAC1, SMARCA2, STK17B, SIGIRR, SCN3A, ADAM9, NLRP11, TCIRG1, BMAL1, PGAP2, STX1A, PSMD9, PERP, TUBA1C, NXF2, MAP3K10, CCR2, CARM1, PTPN13, DDR2, BMPR1B, RSPH4A, MARCKS, MMP26, RPS3, FBXW7, DGCR8, EREG, LRRTM1, SERPING1, ZNF254, VGF, CSF2, ARSB, TMEM143, PTPN2, ENY2, OR2A42
Column: pone.0200003.s006.txt--Unnamed_1446

Genes (46): RAMP2, WDR62, SWAP70, DMGDH, TYROBP, HDGF, CORO1C, OR52I2, MAD2L2, BNIP1, PKIB, BTG2, PRDX5, TNFRSF4, RPLP2, SNRPD2, TBC1D31, NTRK2, SIPA1, UCK2, ABHD14B, CNMD, GRAMD4, KIF3B, FOXC2, HPSE, ULBP1, FBXO2, CD36, NCOA1, FIZ1, PRDM16, NEK1, ROS1, KIF22, CDC42, PGR, HEXIM1, EN1, RBCK1, RXRB, MED25, PPP3CA, NOX1, LAMTOR5, SPPL3
Column: pone.0200003.s006.txt--Unnamed_1447

Genes (45): GABRA1, AKR1C3, FOXO1, F2RL1, GALNT3, OR2J3, AP1M1, PSD3, CXCL9, KLHL32, HSF1, BMP4, UVRAG, IGF1, ACTR2, UBE2K, GRHPR, TIMP3, KLF2, TAF3, TBC1D7, HMGCR, FLCN, COX11, NCOR1, ALOX5, SERPINA2, CD74, SEC16B, MYO9A, FOLR1, KDR, BMPR1B, KPNA4, FGF2, MECOM, HLA-DPB1, IL17RD, HRAS, LRPPRC, MNAT1, RBM17, EFNB2, HYAL1, PDP2
Column: pone.0200003.s006.txt--Unnamed_1448

Genes (45): SERPINB12, PTCD2, ZFYVE27, REEP2, EYA3, EPHB3, SHC2, DEFB1, MSX1, FAS, TSPO, UGT1A1, UTRN, FOXA2, ZFC3H1, PECR, SMARCD3, FZD10, PLEKHM1, MAP2K5, ATF3, TDRD7, SMIM14, TPX2, LEMD3, NLRC5, CDK9, RPS10, ANKIB1, PTPRR, TMC8, PIPOX, DCTN5, PSMB2, FGA, ZP3, OR8U9, DNAH11, ZNF217, ADRA2B, ADCY1, ARID3A, GPR55, JAGN1, MFN1
Column: pone.0200003.s006.txt--Unnamed_1449

Genes (46): WNT10B, UNC13B, TTC8, AKR1B1, MCM2, LILRB2, TLCD3B, H3C7, EPS15, GCDH, RPS3, DPT, TLR4, RABL2A, CRK, RRAGA, TRIM16, VAX2, TK2, CKAP4, BAHCC1, HLA-B, PYCARD, PLA2G4C, SERPINB6, REXO2, CORIN, PTPN11, RASA2, MYH14, KCNN3, CRY2, LGMN, CD80, EPS8L2, CSKMT, PSMD10, HGF, DDC, ZXDA, CD8A, PITX1, SEMA3E, UNC119B, PPP2R3A, NDUFAF5
Column: pone.0200003.s006.txt--Unnamed_1450

Genes (45): ATP8A1, PNPO, HPSE, FRMD7, LPAR2, BIRC3, ITPR1, ANO6, PEBP1, DNAJC19, INHBB, SLC4A10, MDFI, IL2, RPL30, RRM2B, PPM1A, APOA4, SEL1L, UNC13D, ADARB1, TAAR6, STK39, RNF207, AKTIP, GHSR, NDUFB1, S1PR2, KCNAB2, IGFBP2, FGD3, RPS6KC1, DCTN1, SRD5A1, IFT140, PRELID1, DNAJC27, SYNCRIP, MSX2, AATF, PRKCQ, RIGI, TIGIT, GGT7, TAPBP
Column: pone.0200003.s006.txt--Unnamed_1451

Genes (42): BATF3, XPO7, FPGS, NPNT, ADRB2, OR52J3, AGO2, IFIT1B, SPOCD1, OR52B4, ATF5, PDE8A, RFWD3, CERCAM, ZC3H8, STAT3, HSPA8, OR8B4, SLC38A3, SUPT3H, CYP27A1, RFX8, GSTP1, SHOX2, ZMYND11, ORC2, KLF7, HMGB1, VRK3, TBX2, IQGAP1, KCNK12, BMPR1A, EARS2, AKT2, ANKRD1, CALCR, LGALS1, DNAAF5, PTPRF, LANCL2, ANKRD23
Column: pone.0200003.s006.txt--Unnamed_1452

Genes (45): SH2D3C, MAFB, RPS5, STK4, PSMC6, LRP6, IP6K1, ARF1, IL6, TRIM55, TIAM1, GAREM1, ARL11, DDAH2, SOS2, COBL, PTPRA, GNG5, HLA-DQA1, SYTL2, PROX1, CYP7B1, MAPK8IP1, HMGCR, SETX, H3C13, PSTPIP1, GPR45, CALM1, ITGA9, PPP2R1B, SMC2, HMGB2, RBP2, SQSTM1, MED25, RNF14, INSR, SUCO, CLCN5, HRH2, RARG, HNF1A, B3GALT6, CUL1
Column: pone.0200003.s006.txt--Unnamed_1453

Genes (44): HBEGF, RSPO4, PSMC1, ZSCAN21, SPTLC3, NDUFS4, H4C11, GATA3, HIP1, FLT1, SERPING1, LY96, SETSIP, WFS1, ID2, INPP5K, BIRC7, PLD6, IL38, VLDLR, TG, NUP88, IKBKB, CCL17, EPHB3, SLC2A1, TSPAN1, NCK1, LDLR, FAN1, MSN, IGSF6, CCNB1, PFKFB4, NHERF1, NDUFB3, CDK5, PCMT1, GCK, PTGER3, SMARCA2, CENPA, DRD2, SMC1A
Column: pone.0200003.s006.txt--Unnamed_1454

Genes (44): CLK3, ZMYND10, C2, BUD23, CPEB4, ACOX3, WWTR1, IFNA21, FDXACB1, CLOCK, SRC, PTK7, CCL5, AKR1B1, SPRY2, BLZF1, GLYCTK, PLEKHG2, PINK1, TRIM11, ASF1A, RNH1, TIAM2, OR8U3, LPAR3, CSNK2A2, HRG, OR6K3, ITGB1, TNIK, FOXN2, SHANK1, TNFSF8, TGFB1I1, GRM1, PLA2R1, PSMD7, NOP58, OGG1, PRKAA2, VLDLR, MEI1, ARHGAP8, MINK1
Column: pone.0200003.s006.txt--Unnamed_1455

Genes (44): LTBP4, TIMM22, ITGB1, ITGAV, TLR3, ATF4, FGF8, UPF2, SH3RF1, SLC16A7, IFT80, TCF7L1, PPARG, RNF180, EIF2AK2, GM2A, MKI67, AKAP9, BAX, HCK, GDF6, ADCY10, GOLGA2, CDC42EP5, NRXN1, OPRM1, MALT1, PPEF1, SLC6A14, PKP1, FBH1, WDR19, METRNL, RALA, MAPK13, GZMA, MEF2C, CIC, KATNAL1, ARF1, MEX3B, PIGM, NRG1, PDCL2
Column: pone.0200003.s006.txt--Unnamed_1456

Genes (45): VEGFA, NPM1, TMTC2, SLC2A1, BATF3, KLHL28, CHTF18, CCL1, FLT3, CLN6, OR4D10, COPS8, RHOU, BCL2, IKBKE, PROM2, PARS2, SRPRA, BIK, KCNJ11, CCR4, EIF5A, NLK, RORB, RIPPLY2, BAX, CEBPZ, PIAS1, SEC14L1, HNRNPK, CTH, TERT, BEND6, NSMF, STRN3, CRTC3, NUDT11, TTC17, USP33, PSMA1, KRT5, CCL18, TSSK6, DOCK11, GAB1
Column: pone.0200003.s006.txt--Unnamed_1457

Genes (44): NUAK2, OR7G1, KRTAP19-8, DSTYK, ALDH18A1, CAMK2B, GRIA1, SLC10A1, DHFR, P2RY1, KIF27, PNKP, PAWR, STAU1, RBBP6, MAPK4, SFMBT1, CLRN1, BBC3, CD160, NEUROD2, NDUFB2, SAP18, HSDL1, GPR174, BRMS1, PTN, ZC3H15, PSAP, RAD50, TNFRSF11A, SCYL2, CD8B, IGF1, PNLIP, OR4D2, POLR1G, GFRA2, IPPK, NR2F2, LILRB1, FRK, PKD2, SH2D4A
Column: pone.0200003.s006.txt--Unnamed_1458

Genes (45): CCBE1, ADCY8, SNX17, CASK, PPIP5K2, LIN28A, POLE2, LDB1, TPK1, NDUFB9, MARCKS, FGFR3, SHANK3, CREB1, HTR7, PIK3R3, CDC42SE2, GTF2F1, SUSD2, OR2T10, CARM1, GPR18, INPP5F, CCNK, CYP1B1, SNAP47, ADA, WARS2, NDEL1, IRF2, SBNO2, GRM6, ZDHHC22, PTPRF, TBX3, RCOR1, SLC39A10, IFNA2, SUPT16H, TRPM4, CALM3, GDPGP1, ATP8A2, CIT, HTR2B
Column: pone.0200003.s006.txt--Unnamed_1459

Genes (44): RPL36, SRP54, NEIL1, SLC5A1, DUT, LTF, TACR1, PRPF6, HES7, NME1, CDC42EP2, GABPA, RHBDD3, PIRT, CD3E, ALPK2, CPED1, GRIK5, USH1C, KIRREL2, UIMC1, AMBN, MAP2K1, HSPA1A, DOCK1, GAS2L1, IDO1, RABGAP1, BMS1, GOT1, GLRA1, TAF2, NLRC4, SNX9, SPG21, GRIA1, ECE1, HDAC2, NLRP1, NEUROG3, IRF1, CYSLTR2, INHBA, IFT122
Column: pone.0200003.s006.txt--Unnamed_1460

Genes (45): EIF2AK3, CXADR, HMG20A, ACSM1, VAMP2, PLRG1, ZC3HC1, MIOS, NCOA6, DNAH8, CUX2, TRIB1, LRRC10, BEST2, KPTN, NUDT18, NGFR, RPS9, H4C6, OPN1MW, SCARA3, TMEM100, BRSK1, NDUFA1, LHX2, DDX3Y, TGFB1, PPP1R17, NOA1, KLB, OSM, CRHBP, SAMD4A, PLCG1, RAN, PPP1R12A, MICAL2, TNFAIP1, RP1, YY2, MIOX, FSTL1, S100A9, FZD5, BOK
Column: pone.0200003.s006.txt--Unnamed_1461

Genes (44): CHRM4, GUCA2B, RBP2, RAB3GAP2, NDUFS2, XRCC2, PIGY, IGF1R, ABCC9, IL12B, SLC1A3, KCNIP3, STOML2, TC2N, KIF24, CACNB3, EXD1, RNF187, CTH, TOB1, AGT, RFNG, RBBP6, HNF1A, SAMHD1, EBF4, DUSP26, NOL3, ZGLP1, OGG1, IL3, RIPPLY1, LPAR1, GNAT2, DUSP2, COL9A1, PSMB6, TSPAN33, FGD1, DYNLT1, MICA, PNN, CSNK2A1, ENPP1
Column: pone.0200003.s006.txt--Unnamed_1462

Genes (44): HDAC10, HLA-DOB, NF1, MED1, MOCS3, WNT8A, PIWIL2, DEPDC1, RARS1, VDR, TLX2, IRF1, SLC34A2, PEX5, CD40LG, APIP, ABCG2, HCAR2, NLRP14, OR1N1, DNAH5, MAPK8, MTCH2, PDCD1LG2, GAL, SMARCA4, PIGC, ZNF16, GRIK5, RPS6KA3, ASAP3, HARS2, CDC42EP1, OMA1, PIM3, MAPKAPK2, PSMD6, SSH1, MC1R, CPSF7, AQP2, PIK3R4, USP13, FLT3LG
Column: pone.0200003.s006.txt--Unnamed_1463

Genes (45): ESPL1, EPS8, MRPS30, ADCY5, RAB3GAP1, ARHGAP35, ATF1, MAVS, ITGB3, MAP3K1, TESC, MLPH, GLI3, HMGA1, GPS1, MDH1, GH1, AIFM1, PLAGL2, PSMA3, PSKH2, NHERF1, LGR5, PABPC1, ADSL, C1QTNF1, THG1L, AGTR2, OR4D9, TM7SF2, CC2D1A, UNC13B, MELK, IRAK1BP1, SYNGAP1, MAPK1, SLC7A9, GBA1, NEUROG1, IL4I1, FXR1, RGS6, TRAF4, EDA, LATS2
Column: pone.0200003.s006.txt--Unnamed_1464

Genes (44): NOTCH4, DSCC1, KSR1, NAXE, DMD, APEX1, PIK3C2A, H4C9, HSF4, CAMKK1, PEX26, RSF1, PDCD1, PDE2A, RELN, CRIPTO, CRTC2, SLC37A2, DNMT3L, PTHLH, IL36B, CAMTA1, KPNB1, ELOVL4, PTK2, SGPP1, FARSB, ZDHHC2, CDK7, SUCLA2, HCLS1, C1D, PLCG2, MPP3, DIRAS1, AXIN2, CASP9, DIS3L, SPI1, ROR2, NKX3-1, FES, THRA, LCP1
Column: pone.0200003.s006.txt--Unnamed_1465

Genes (45): DUOXA1, GUCA2A, CDK5RAP1, ARRB1, PPID, VDAC1, EIF2B4, UNC13B, BMPR1A, SCX, NFRKB, DCUN1D1, TYMS, NTF3, ID2, NDUFC2, CRX, ESR1, IRAK4, FGF21, RASA4, EGR2, MTPAP, F2R, BDKRB1, UBC, LRRC8E, OR8B4, FADD, BCL2, PDSS2, SCUBE1, DCTD, ZNF304, IL1RAP, RFC4, ZNF35, YAP1, ANKRD54, EPHA2, PPARGC1A, SKI, ACAP1, APRT, EZR
Column: pone.0200003.s006.txt--Unnamed_1466

Genes (43): HTN1, LIMS1, ZNF675, CNGB3, RAB39B, TNPO1, PRKAA1, HPR, CHI3L1, GAPDH, GCNT2, HES1, PPARG, PAPSS2, ADIPOR1, OR52J3, BAX, PSMC2, AGPAT1, PLIN5, MAP1S, PTPDC1, IQGAP3, CD8A, NLE1, BIRC3, NFIX, BMAL1, PTPN1, DCXR, ENG, NEFH, RBMS3, TNN, MAP4, CDON, CD93, PRNP, HK1, JAK3, ZC3H8, ITGB2, PLCB3
Column: pone.0200003.s006.txt--Unnamed_1467

Genes (44): SEL1L, ZNF256, ARHGDIB, IDH1, PIK3R1, SIK1, NONO, ERBB2, CDX4, HRH2, LGALS9, ZBTB38, ZNF174, TSPAN6, PCYT1B, OTOS, DHX29, AMTN, MCEE, ELMO2, WNT3, PTGFR, IL17RA, DDX52, ELOVL4, TCEA1, SLIRP, WWOX, RFC4, PRAMEF2, HHATL, FABP5, CORO1C, PPP1CC, ANP32B, ABL1, FGF22, SKIC2, CLEC2B, ETV3, ATXN3, PID1, PDK1, FGFR3
Column: pone.0200003.s006.txt--Unnamed_1468

Genes (45): IFT57, SBF1, GNG5, HLA-DRB3, APOA1, PROC, SEC31A, PLEC, PPP1R42, MAS1L, AP5S1, POU2F3, OR56B4, RAC2, C6, EAF2, COMMD7, MAPK12, STAT1, POMK, PTK6, PTPN2, OPLAH, KCNJ1, FOXM1, ANXA3, SCAP, PPP1R15B, ST3GAL3, SEC16B, UBE2C, DIRAS3, RNF43, FZD4, WDR36, AKT1, LEFTY1, ABAT, CAMK2B, ATP6V0C, RIPK2, NR4A2, ACVR1C, PSMB4, ACOT12
Column: pone.0200003.s006.txt--Unnamed_1469

Genes (41): EXOG, ZBTB18, NOP14, LDHC, ARHGAP29, MAPT, RPLP2, NLRP2, FGF23, UBC, XBP1, SMPD1, PSMD6, BRAF, OR4D10, GPR75, CPNE9, PRKCH, RARB, OR4D2, CTTN, MAP3K2, RAP1B, PADI3, HACD3, SULF1, LEPROT, HAO2, SMC4, SMAP1, SERPINH1, RPP25, KRTAP19-2, ATP2B2, KLF1, FOXA2, AKT2, WNT5A, ALCAM, RALB, BAG6
Column: pone.0200003.s006.txt--Unnamed_1470

Genes (44): ALAS1, EPHA8, AURKB, CD74, PANK3, TYMS, NRN1L, TRIM71, VEGFA, KRTAP3-1, NTSR1, POU4F2, TBX4, TNS4, DAXX, DLG3, USP3, TRIM11, IL34, MED16, HTR7, CDK17, H3C2, DENR, NUP42, SYT1, PHYHIP, WWC1, TCF4, EDN3, LBP, RALGAPB, SNAI2, INPP5K, TRIB3, XPO7, IL33R, NIT2, RRAGB, FRS2, PTAFR, CCNK, H3C10, ATG9A
Column: pone.0200003.s006.txt--Unnamed_1471

Genes (43): WNT6, GRIA1, RPS27A, AARS1, TUBG2, PAFAH1B1, SCAF1, ALKBH7, AAMDC, FGD4, SMAD2, CTSH, CIITA, ERBB4, GREM1, ANKLE2, USP36, GAS6, OR4E1, CYP1B1, MYDGF, SLC22A16, EPHA5, SYTL2, PTBP3, AK8, SYT8, BMP15, TNFSF15, PDCD5, SFRP2, RNF8, MTF2, DENND1B, OR8U3, MICAL2, KCNA5, TMF1, FARP1, CCPG1, PPA1, USP6NL, MED26
Column: pone.0200003.s006.txt--Unnamed_1472

Genes (42): NKX2-3, THBS4, CHRNA7, PIK3CG, DSE, PCK1, AFAP1, SLC8A1, ADRA1A, CASK, CHIT1, MT3, JUND, PAWR, HDAC8, SMAD3, FIG4, AKTIP, MAS1, OR7G1, IL2RG, SAMHD1, EFHC1, GTF2H3, TBC1D20, ADH5, CYSLTR1, ZFP57, TRIM40, UQCRC2, NR1I2, OASL, RAB4B, NHERF1, POU4F1, LMO4, MARK2, G6PD, BAMBI, SLC26A6, DENND2B, IRAK3
Column: pone.0200003.s006.txt--Unnamed_1473

Genes (43): AMHR2, CCL5, SSTR3, MEGF10, EPC1, CDC23, ELAVL1, TIGAR, FAM20B, LILRB3, CD38, HSPA1A, IL2RB, UCN, TCTN1, OR2T10, GDF2, MTHFD1L, DGKB, MUL1, ITK, MAP2K2, VPS39, PEBP1, ADCY2, FZD5, MTMR7, FZD2, PSMC3, SLC11A1, DGKI, COLGALT2, RGCC, MRPL40, MED30, SEZ6, MYOD1, EVA1B, STXBP4, CFP, CCL3L3, BEND5, CPEB3
Column: pone.0200003.s006.txt--Unnamed_1474

Genes (43): C1orf35, ADRA1A, FOXO1, NRARP, AKIRIN2, ALPK3, HLA-DPB1, CTRC, PDCD6, LMNA, DCUN1D3, CACNB3, CX3CL1, SLC2A13, CALU, HLA-DMA, FER, USP17L5, ZFPM2, SSTR4, FBXO9, PPP1R9A, FLT4, EIF2A, WRAP53, PRODH2, ARPC5, SCRT1, CNBP, KCNH3, MAPK13, ARRB1, MBD2, HERC1, NLRP9, PTPRZ1, RS1, CLEC4A, ATP8A2, FBXL15, AMH, RNASEH2C, TBX1
Column: pone.0200003.s006.txt--Unnamed_1475

Genes (42): IFNA4, SETX, TNIK, PAX2, OPRM1, INSR, DNM1, DNAJB9, SSTR3, UBE2O, TP53, PCSK6, RAF1, MIF, OGT, RAB34, ITGA6, ESX1, PEA15, LOXL2, CNTFR, NELL1, TLX2, YIPF1, H4C3, RABL3, RIPK1, CCR5, ALOX15, MAP3K7, SGPP2, DEFA5, TCEANC, S100A4, MTCL1, EIF5A2, MEF2A, BMP3, PEX5, SLC5A6, PRKCA, GTSE1
Column: pone.0200003.s006.txt--Unnamed_1476

Genes (42): DVL1, ZNF24, RPS6, OR1N1, CDC42EP2, WNT7A, NUP35, HERPUD1, SMYD3, MYD88, SOX9, SHFL, SORL1, MAP3K4, EDAR, MAP2K4, TTC21A, CCND1, KIAA1549L, MCOLN3, PHB2, RABGAP1, P2RX7, GRIP1, RRP8, NOD2, VDAC1, PTPRU, CXCL8, IL4, TBC1D10C, GLUD2, ZNF431, CCR7, IL24, CRHR1, HRAS, SAR1B, AQP4, MRPL21, CASP3, POLR2B
Column: pone.0200003.s006.txt--Unnamed_1477

Genes (41): TXK, SORL1, OGT, PSMB9, ZNF8, ARHGAP27, PATL1, SCO2, DHX58, HSPA4, NCKAP1L, IKBKB, MUSK, FAM131B, PRG3, CCL3, RLIM, NRN1L, PPP1R12A, GALNT1, PRKCE, SRD5A3, PDE4B, SRY, CAMTA2, FOS, OR4N2, PSMD1, EHMT2, RPS27A, BAK1, DRD1, CCNQ, ADGRD1, GNAI1, PSMC6, MYH10, IL31RA, LMCD1, NLRP6, DMBX1
Column: pone.0200003.s006.txt--Unnamed_1478

Genes (42): PTEN, CHST13, MAPK7, ADORA2B, CES1, COPG2, IFNK, RNF14, PSMD8, NACC1, ORC6, CENPF, TBX3, ITGB3, OR8H2, NQO1, DVL1, PIK3CA, PLN, PTPRJ, JAM3, FARS2, PSIP1, MAPK11, RNF19A, LY96, HDAC6, CXXC1, TESPA1, YTHDC2, ARHGEF10, EPHA3, TLR5, STK40, ATP6V1B2, ABAT, GPX1, MAP3K6, MON2, MLIP, CAV1, IHH
Column: pone.0200003.s006.txt--Unnamed_1479

Genes (42): DNAJC27, DCTPP1, PTPRN2, KCNJ11, SBK2, KLK5, CBY1, HTRA2, TNFRSF17, SMARCC2, ADM, ADGRB1, LILRB4, SFRP1, SMARCB1, SLC17A9, PIK3R5, DNMT3L, RAB23, GPR37L1, RPL31, KIR2DS1, PIN1, SLC3A1, KCNG2, AJUBA, DHX34, FNIP1, SNCA, GPR78, NELFE, SAA1, DEFA1, HDAC6, NR1H3, DFFB, TUBA8, ERBB3, EMSY, ITGA8, EXTL3, TLR7
Column: pone.0200003.s006.txt--Unnamed_1480

Genes (42): TNPO1, ULK2, AP2A1, ASCL1, ADAMTSL4, IL23A, EDNRA, PAK1, PLB1, OR6B2, TYK2, FHL3, TGFBR1, NPHP1, RGS8, GLMN, DIAPH1, IMPDH1, TERF2, ADCY7, NCOA1, MRPS31, HERC5, TASP1, GFRA3, CYP39A1, XPO5, CLCN2, NAP1L2, ASPM, SOX5, RHNO1, ARR3, NEDD4L, PPP1R13B, OR9A2, DBF4B, NCK2, CTBS, STK32A, DAPK1, FGF14
Column: pone.0200003.s006.txt--Unnamed_1481

Genes (42): ATP2C1, KCTD16, DYRK1A, ATP6V0A4, EGLN1, RORB, WNT16, LYRM4, ARHGEF5, PNKP, MAPK9, HNRNPU, FOXL2, DPPA2, GNAI2, HPSE2, HAX1, ITGB1BP1, BCR, PLXNB1, AP3B2, MBD3, ADCY2, FMO1, ATP2B2, GLTP, FZD8, UPP2, SACM1L, ZNF268, RBMX, ATP1A1, HIPK1, NOBOX, PROKR1, UBP1, OR10J1, STAT5A, HINT1, GRK2, GPR31, RGS7
Column: pone.0200003.s006.txt--Unnamed_1482

Genes (42): SELENON, MAP3K13, NGF, SPATA7, NENF, XAF1, TGFA, ARHGAP40, ATP2B2, IGF2, EDN2, CD5L, CAMK1, EPHX2, DNAAF11, EREG, LARGE1, FZD2, RHOT1, MAP3K11, CALR, SATB1, NF2, AVPR1A, CCL13, RBX1, IFNA13, RNF20, SARNP, XPC, CHTF18, GSK3A, RELT, TGFBR3, LCAT, PHB2, DUX4, MID2, VPS9D1, PPP2CA, CCKAR, C5AR1
Column: pone.0200003.s006.txt--Unnamed_1483

Genes (42): WNT11, HK3, WNT2, BRD4, TACSTD2, BABAM1, FUBP3, PRKN, SRI, PGAP2, CCL11, GPI, ICAM1, GPRC5D, CSF1, MLPH, STN1, NKD2, INPP5F, FUT6, CHD1L, CPT1A, SMAD7, ACTN4, COPS5, RERG, MMP13, MAPK3, PP2D1, KRT72, CLDN4, ASXL2, RRH, APOA4, EIF4H, ITGB1BP1, CYP4V2, P2RX7, KAT8, UNC13A, FBXL4, PRKCA
Column: pone.0200003.s006.txt--Unnamed_1484

Genes (42): OR2A5, SYK, PPP2R5B, KRT12, RPS6KA4, NOTCH4, MAPK9, MAP3K4, TAC4, RBM15, RAB35, TNFRSF6B, MEX3B, NDNF, CEP250, DEDD, MAPKAPK5, ERN1, RPL18A, CNOT6, SOX6, DRD1, IL2RA, AKAP13, PDE8B, NCOR1, PRR5, BAIAP2, CTCF, TBP, TBXAS1, ACVR2B, MRPS25, IMMP2L, GATB, GIPR, RPS7, ATP6V1G1, ATP6V1C2, TFAP4, LILRA3, DNAAF2
Column: pone.0200003.s006.txt--Unnamed_1485

Genes (41): DRD1, FOSB, CTSB, RASD1, MAP4K1, INS, PSME4, DLG1, PEX26, OR52N1, CCL4, HADHB, LTC4S, RARA, EGR1, GHRHR, CDK19, NHLH2, COA4, RNF41, FCER1A, AXL, TSSK1B, AGAP3, TNFAIP3, SLC1A3, SMARCD3, COPS7A, OAS2, HPRT1, MYL7, RGS20, LRRC45, TBC1D9, CCNE1, DOK2, RNF5, ASAP1, PRPF19, LGALS12, DVL2
Column: pone.0200003.s006.txt--Unnamed_1486

Genes (42): SLC46A2, ARFGEF1, CRHBP, NAALAD2, ATF4, HAP1, TYMP, MYL4, TREM2, NFKBIA, LMO4, SERPINB10, ARPC5, MET, PYCARD, MRPL19, TXN2, PRDM13, ART3, PYCR3, HERC2, ADRB2, RALBP1, UBA52, ADM2, ACKR1, HELZ2, LFNG, MAGED1, MAB21L2, FOXL1, RRAGC, LSM5, HRH1, WDR59, CACNA2D1, GRIA3, BRINP3, TAX1BP1, VTN, PTK2B, DHX9
Column: pone.0200003.s006.txt--Unnamed_1487

Genes (42): PLCB2, PIBF1, HIF1A, RET, CHMP7, IP6K2, NR2C2, MAPKAPK3, DNAI4, SLC16A4, USP20, CDKN1A, GNL3, PREX1, JUN, TNF, SOX2, TGFBR2, GNAO1, GATA5, RASSF2, FLG, ZFP91, ISG15, CLK4, PRDX1, PDYN, SCAP, H4C4, IMPDH2, BHLHE41, SIL1, OR51I2, NOD2, DYNC1I1, MED25, YARS2, RAB44, TADA3, EYA1, ZNF12, CAT
Column: pone.0200003.s006.txt--Unnamed_1488

Genes (42): TRIM5, KDM3A, PAK3, ZNF496, TMEM186, LARP7, AICDA, RANBP2, GSK3B, ABCA8, ANKHD1, RBM4, RPS4X, BMP7, SLC52A1, PGAM5, SSC5D, CHRNB3, MTPN, PSMA6, SEC13, BRCC3, PAX8, ORC2, RWDD3, GRIK3, TEK, PKD1L1, FIS1, PIAS2, COL3A1, SEC24B, TRPV2, ITPKC, FGF7, CAPN10, RAB10, EDEM1, LRP6, GRIN2B, MYO3A, FOXJ1
Column: pone.0200003.s006.txt--Unnamed_1489

Genes (41): RASGRF1, GNB1L, SPAST, PIP5K1A, CDK5, DLD, P2RY13, SEMA6A, PODNL1, LGALS9, BTRC, NOTCH1, EPOR, GRIA2, PRKAR2B, ATP5IF1, SMARCA2, XRCC4, TCTN1, CAV1, GATA6, CCL14, SNU13, DLG3, ERCC1, SMARCA4, RASD2, MVP, ATP9A, NPY1R, KLF9, BAD, RAB32, HNRNPM, BRINP3, SEMA4A, PTPN23, AHRR, RAE1, WNT7A, HIPK2
Column: pone.0200003.s006.txt--Unnamed_1490

Genes (42): POT1, IL17RA, OR2A4, CYB5R1, EIF2B3, FSHR, TGFB1I1, NSMCE3, TGFBR1, OSR1, KIR2DS4, ANGPTL3, LIF, PSMB7, FEZF2, LMBRD1, PUM3, P2RX1, PRKCZ, ARFGEF3, CCND3, BMPR1A, SLAMF1, SRR, MCF2, ALDH1A1, ABCB1, NCR2, LRRC8A, GABPB1, NOX4, PDE6G, ANK1, MGLL, OR4N2, HMGB2, NOTCH1, AKAP12, PKD2L1, OPRK1, SLC25A3, NAPG
Column: pone.0200003.s006.txt--Unnamed_1491

Genes (42): DOK1, TAL1, MSTN, NEDD8, GART, NR2F6, CRBN, SLC27A1, NOTCH4, BTC, RPL11, PTGDR, PTPRN2, NCAM1, TAOK2, ACSM2B, FGA, MAOB, RABGAP1, DCP2, WARS1, GPR34, PYM1, LOXL3, PDE6G, ADAM17, DERA, STK11, PEMT, OR8H2, TNFRSF10A, ATXN1, RACK1, UBXN7, KLRK1, NTRK1, HOGA1, DVL1, TGFB2, AGTR1, EDNRB, NMUR2
Column: pone.0200003.s006.txt--Unnamed_1492

Genes (41): OR10J1, POLR2A, MAP1B, UNC13A, CORO1A, DCDC1, EGR1, STARD10, ACAT1, HHATL, RNPEP, VAX2, MAPK14, SH2B1, NUP155, NCOR2, PDE1B, AFG3L2, TAB3, HEY1, HOPX, ELANE, CRNKL1, PRKACB, EDEM3, CKB, PDHB, ABCD1, NACA, RBFOX2, TRIAP1, SLC4A10, RAB7A, ROBO2, ATM, CUX1, PTGER4, DCLK3, STK26, IFNL1, ITGA4
Column: pone.0200003.s006.txt--Unnamed_1493

Genes (40): P2RX1, ZNF382, DDX19B, CNOT6, DGKA, PKM, C8B, CLEC4M, CD4, FABP4, CD40, ENPP4, MAP3K20, KATNB1, CPT1C, CAMK2N1, GPR68, OR6B2, VEGFC, HCN2, EFNA2, KCNJ6, GSK3B, TRIM25, PTGIS, PTGER3, MCTP1, ADIPOQ, INA, CHI3L1, ZNF217, DDX39B, IL4R, SDIM1, CEP43, IL6R, CD8B, CHI3L2, MAMDC4, ADRA2A
Column: pone.0200003.s006.txt--Unnamed_1494

Genes (38): CHAMP1, BMI1, LEF1, EXOSC5, SLC7A14, ALDH5A1, NCF2, PLPP4, KDM4C, LAG3, PLA2G1B, ASS1, KCNS1, CTNNB1, GPCPD1, CHD4, HDAC6, TAF3, COL1A1, SLC34A2, ECEL1, PPARD, FBXO45, HERPUD1, EIF2A, DDX53, TNFAIP3, AFG2A, F2, TNXB, KPNA2, CPNE1, CPD, IFT122, PDGFRL, CUL2, YWHAG, ARHGAP5
Column: pone.0200003.s006.txt--Unnamed_1495

Genes (39): CXCL13, MRGPRX1, ZC3H7A, YBX1, MAP3K14, KCNIP3, KISS1R, SNRK, HEXIM1, PPFIA1, ATP6AP2, AASS, CLCN5, PLA2G12A, COQ6, RALBP1, STRAP, MAPRE3, TNNI2, IFIT1, CSF1R, UNG, GLIS3, SLC25A33, ITCH, CITED2, AGER, KRTAP5-7, ARL6IP1, CYP4A11, SNAP25, GSTM4, MAP3K3, EEF2, ILK, ADCY6, CDK1, CD3D, AGPAT2
Column: pone.0200003.s006.txt--Unnamed_1496

Genes (39): HAX1, FOXC1, STMN3, SYNE2, CRLS1, RGN, CAV2, FOXK2, RING1, APBB2, TLR9, ID4, PDGFRA, SPDYA, ALDOA, DLG4, MAP2K6, MSRB2, AKT2, ANKLE2, CD81, MAPK9, HRH1, HES1, STIM2, IL1A, GDF11, ARL6, FIGN, DERL2, SERINC3, UROC1, PREX1, HDAC2, GPR152, HSPB1, NBAS, VPREB1, TESPA1
Column: pone.0200003.s006.txt--Unnamed_1497

Genes (38): RRP8, TGFBRAP1, GRM1, PROK2, TSKS, NOS3, VAT1, LYL1, ADAR, NOX1, NEK8, HSPA1A, MIOS, CD3D, TNNI3, PDGFA, MTERF4, NPBWR1, BEST2, ACSL1, FKBP5, ATM, ABL1, SCYL2, LONP2, TOM1L1, TMEM101, HRK, CD34, GSX1, NANOS3, ASPM, CYFIP2, PRKAR1B, MARS2, MAPK8IP2, MLNR, COA1
Column: pone.0200003.s006.txt--Unnamed_1498

Genes (38): PDE3B, HM13, MYH11, LMO3, ELMOD2, ZNF711, DDR1, PLAUR, PRL, SNX2, LCK, AGT, CASK, LIPT1, LHX3, ATP1B4, GPR161, SLC5A1, GNG3, CHRM1, SCN3A, ELFN2, VAV1, TRPV4, DLX4, PLA2G3, SYT10, CCN1, HBA2, PHIP, HMGA1, RELA, MACF1, SUDS3, BCO1, RIPK3, TBC1D10C, CPLANE2
Column: pone.0200003.s006.txt--Unnamed_1499

Genes (38): FSAF1, RHOA, RNASET2, SPRY4, CRYZ, TRIM52, NPR3, IRF5, TRIM13, PIAS4, PIK3CD, EHD3, ARL6IP5, ACSL1, EFEMP1, WNT8A, STX5, CDK15, JAK3, XCL2, CCNL2, PRKCA, PLCE1, ABCB10, PLCH1, NT5C3A, PROZ, TONSL, AHCYL1, SLC7A9, THBS1, LEP, MAP4K3, TDP2, BNIP3L, ITGA2, NPPA, CTSV
Column: pone.0200003.s006.txt--Unnamed_1500

Genes (38): BDKRB1, ASB5, TCF20, ETNPPL, FGF18, DRD5, RUVBL2, FAM32A, BRCA2, STX2, COL11A1, USP5, RNF180, HIF1A, BCDIN3D, SLC6A3, DYNC1H1, NSUN3, TP53, ADCY2, MC2R, PNMT, GPR183, SMAD4, BAG5, ABCC1, CREBBP, STKLD1, COG1, TMED2, DEFB106B, RABIF, TEAD3, MEIOB, AGBL5, C2CD2L, EPB41L5, EPHA7
Column: pone.0200003.s006.txt--Unnamed_1501

Genes (38): FCGR3B, SIN3A, GFPT2, PSMB3, ENPP4, CSPG5, TPM3, C1R, AHSG, CD180, CAV1, SEMA4D, ARHGAP4, P2RX5, TM2D1, YWHAE, BAG4, ACACB, GAS6, OPRD1, NOD2, SYN3, RHBDD3, GRK7, DDR2, NUFIP1, TBC1D9, ACAA2, MEN1, TCAP, RASD2, ZNF689, PSMD5, EEF1A1, EPHA2, NCK1, TRIM29, ARL8A
Column: pone.0200003.s006.txt--Unnamed_1502

Genes (38): ACOD1, SUCLG1, TLR2, ZEB1, MRPL48, MAP2K7, IL12RB1, LMTK1, MCF2L, ATF6, EIF2AK4, NSD1, CDKN1A, BHLHA15, STIMATE, ANGPTL3, BMP2, SLC9A1, NAV2, CPT1C, ITGB1BP1, DYNC1I2, MID2, TGFB1, PKIA, SKI, S100A13, MARCKS, TMPRSS11D, E4F1, AKAP5, IFNA1, SOHLH1, OR1M1, VRK3, GPAM, ARHGAP22, GNL3
Column: pone.0200003.s006.txt--Unnamed_1503

Genes (38): ERC1, SNRPB, TNNI2, H4C1, PRPS2, GDF1, CLEC4G, PSMD2, RAB6A, RYK, RAP1GDS1, GDI2, DDB2, OR2M5, USP49, MRPL28, IL12B, SSBP3, HNRNPK, SPTLC2, RASAL3, PLEK, TMED3, MAPK15, TXNRD1, HSPA13, RPS6KA5, SOX10, ADORA1, SCIN, OR2A5, STAT3, NDUFA13, DDX39A, PRKD2, NR4A3, XIAP, RANGAP1
Column: pone.0200003.s006.txt--Unnamed_1504

Genes (37): RILPL1, EPHX2, KDM5A, ROS1, TTBK2, CCR1, SOCS6, CHGA, CD1A, CAMK4, PTPN22, PRKACG, ITGB1, FCN1, EP300, SEC22B, NR1D2, SIGLEC8, MAPRE2, SSTR5, KIF17, EGLN3, GPER1, OR9G1, NMU, RBM15, LPCAT2, H3C1, FXR2, CYP1B1, RGPD3, MRPS12, NFKBIA, KDM1A, EIF2AK3, PDE2A, RORA
Column: pone.0200003.s006.txt--Unnamed_1505

Genes (38): NRP1, PTPRF, OR2T12, LIN28B, RBBP7, MAL, APOBEC3F, MASTL, EPHA8, PCGF2, ACVR1, PLA2G4A, HAND2, JAK2, HSPA1B, SLC25A25, SETD7, ENTPD5, WDR35, EIF3I, MRPL27, TGFB3, ZC3H11A, HCAR3, ENTPD2, ISL1, FANCI, PSMD12, CDKN1C, TNK1, TYRO3, PMAIP1, RSPO1, HIPK1, MAPK7, TACO1, RANBP9, CDK5RAP3
Column: pone.0200003.s006.txt--Unnamed_1506

Paper: PMC6049916 (part 141 of 145)
